Paper: PMC12102939
Gene lists read by software from the paper's tables and supplementary files (Rummagene). Names were converted to human gene symbols, whatever the organism studied; row order is not kept.

Column: 40478_2025_2041_MOESM1_ESM.pdf-0-Unnamed_0
Genes (12): SRFBP1, TTN, DES, GTF2H4, TUFM, DNAJB6, ARHGEF7, CASP1, ST13, FLNC, MYOT, ZNF398
